Source: Rummagene, which extracts columns of genes from supplementary tables. Genes are given as human symbols even where the study used another organism, and not in the table's order.

Genes (17): CX3CL1 IL10 IL6 IL2 CXCL13 CXCL5 CXCL6 CCL27 CCL26 CCL1 CCL21 CCL11 CSF2 CXCL2 CXCL1 IL4 CCL24
Column: 41598_2019_Article_52899.nxml--Unnamed_0
Caption: and regulations. The Luminex xMAP multiplexing and the Bio-Plex Pro™ Human Chemokine Assay platforms (#171ak99mr**2**)  Plasma concentrations of the measured cytokines in pg/mL (with no significant differences between patients with endometriosis and controls)Mean ± SDIL-16CXCL10CXCL11CCL22MIFCCL2CCL8CCL7CCL13TNF-αCCL17CCL25CXCL9CCL3CCL15CCL20CCL19CCL23CXCL16CXCL12

Genes (18): CCL17 MIF CCL19 CXCL11 CCL20 CCL22 CCL2 CCL25 CCL7 CCL3 CXCL16 CCL23 CXCL10 CCL15 CXCL12 CCL8 CCL13 CXCL9
Column: 41598_2019_Article_52899.nxml--Unnamed_7

Paper: PMC6853932
